Paper: PMC12678303
Source: Rummagene, which extracts columns of genes from supplementary tables. Genes are given as human symbols even where the study used another organism, and not in the table's order.

Column: fmolb-12-1679244.nxml-TABLE_1-Genes
Genes (5): LPCAT1, SREBF1, INSIG1, GAPDH, SOX2
